Source: Rummagene, which extracts columns of genes from supplementary tables. Genes are given as human symbols even where the study used another organism, and not in the table's order.

Genes (16): BGLAP, COL2A1, FABP4, GAPDH, MKX, NANOG, NT5E, PTPRC, RUNX2, SCX, SOX9, SPP1, THBS4, THY1, TNC, TNMD
Column: 12891_2018_Article_2038.nxml--Gene
Caption: conducted using a GoTaq(R) qPCR Master Mix (Promega), and in a 25 μl reaction **1**  Primer sequences for murine genesGAPDHCD90CD73TNCSCXMKXSca-1NANOGTNMDTHBS4CD45RUNX2OCOSXOPNFABP4PPARγLEPTINSOX9COL2A1AGG

Paper: PMC5897930
